Paper: PMC8316199
Source: Rummagene, which extracts columns of genes from supplementary tables. Genes are given as human symbols even where the study used another organism, and not in the table's order.

Column: 18_2021_Article_3872.nxml--Gene
Caption: patients have identified a number of genes which are causally associated with ALS (Table **1**)  Key Mendelian genes associated with ALSC9ORF72SOD1TARDBPFUSNEK1OPTNSQSTM1 or p62VCPTBK1SETXALS2CHCHD10CHMP2BMATR3PFN1UBQLN2VAPB
Genes (15): CHCHD10, VAPB, SOD1, OPTN, TARDBP, SETX, CHMP2B, TBK1, NEK1, MATR3, VCP, FUS, UBQLN2, PFN1, ALS2
